Paper: PMC10653912
Source: Rummagene, which extracts columns of genes from supplementary tables. Genes are given as human symbols even where the study used another organism, and not in the table's order.

Column: mbio.01784-23-s0001.docx-0-Protein
Caption: cytokine began after 16 hours and reached significant levels only 96 hours after infection (**Fig. S1A**)  mbio.01784-23-s0001.docxFig. S1-S7 and Tables S1-S3  Click here for additional data file
Genes (20): MON1B MAP2K4 CDS2 TRAPPC8 PPP1R18 TAF9 PRRC2C JUND RETREG3 PRKAG2 SON ZFP36 RBM7 DYNC1I2 CDC23 DDX42 DOCK2 ACIN1 STAT3 CXCR4

Column: mbio.01784-23.nxml--Gene_names
Caption: cytokine began after 16 hours and reached significant levels only 96 hours after infection (**Fig. S1A**)  mbio.01784-23-s0001.docxFig. S1-S7 and Tables S1-S3  Click here for additional data file
Genes (15): TSPYL1 HLA-A COQ7 HMGCS1 WDR55 MRPL45 NR4A3 SLC1A5 CD83 INPP5K ZFP36L1 YME1L1 CD47 SQSTM1 COMMD7
